Paper: PMC12455107
Source: Rummagene, which extracts columns of genes from supplementary tables. Genes are given as human symbols even where the study used another organism, and not in the table's order.

Column: BLOODA_ADV-2024-015185-mmc1.pdf-3-Target
Genes (11): PTPRC, CD33, CD2, MME, NCAM1, PROM1, CD14, CD19, GYPA, CD38, CD34

Column: BLOODA_ADV-2024-015185-mmc1.pdf-4-Unnamed_0
Genes (36): OAF, NUDT14, GPR12, ZNF467, ARL9, RBFOX2, SIGLEC12, STING1, SCRN2, MTMR11, LMO2, DLX1, ARAP3, CD36, KCNE5, RAB31, ITGAL, NPM3, ARMCX1, ARPIN, CCDC85B, NECTIN2, PLTP, GPRC5C, FXYD6, CYP2S1, CDYL2, RPL36, L1CAM, SLCO5A1, PTGDS, EPAS1, RNASET2, ITGA3, IL3RA, RAB13

Column: BLOODA_ADV-2024-015185-mmc1.pdf-4-Unnamed_1
Genes (36): MVP, RASL12, CCRL2, PHETA2, PHLDB1, PVR, TIPE2, MAP3K13, MAN1C1, ADAMTS18, DHX32, PLXNA2, RPL12, COL6A3, RP1L1, DYNLT5, PCDH8, TPM2, PMP22, MRPS33, CREG1, TMEM163, PACSIN1, USP18, MT1X, TMEM150C, STARD8, BAIAP2, BLCAP, KCNK5, CYTIP, CTDSPL, LGALS3, VANGL1, ZDHHC1, SIRPB2

Column: BLOODA_ADV-2024-015185-mmc1.pdf-4-Unnamed_2
Genes (33): SEC11C, EPHB3, RASGRP3, CASP1, ASGR1, ADK, CACNB4, ADISSP, PLA2G2C, RFX8, SLC22A4, PLXDC2, SLC44A5, SLC27A2, IL17RE, ZFP57, MYL5, BNIP3, IRX3, SV2B, DPCD, NPDC1, HILPDA, PROCR, HOMER3, PRSS57, LYZ, SUOX, CRIP2, MAFB, CDKN2A, PRAM1, TIFAB

Column: BLOODA_ADV-2024-015185-mmc1.pdf-4-Unnamed_3
Genes (36): TTYH2, COL15A1, LMNA, ZNF593, TMEM144, IL1RN, LRRC61, TNFSF4, GNPDA1, IGFBP4, MMP15, FAM180B, JAML, MMP2, IL15RA, MYO1B, RNASE2, EPHA2, CD14, MARVELD1, CD1E, TSTD1, NPW, GGACT, EIF4EBP1, CX3CR1, ABHD14A, CD300A, IFI44, JPH4, ARHGAP22, CRADD, PKP1, LYSMD4, MYO10, SPRY4

Column: BLOODA_ADV-2024-015185-mmc1.pdf-4-Unnamed_4
Genes (26): GAS2L1, AGRN, ZNF462, ATP8B4, IGFBP3, PLVAP, ERLN, IL17RC, DUSP19, F13A1, RHOC, EMP1, PECAM1, CFAP68, RPS29, WWC2, MSL3B, SIL1, RPL38, ABR, LRRC34, NFE2L3, NID1, PTPRG, PLEKHA1, EFEMP2

Column: BLOODA_ADV-2024-015185-mmc1.pdf-5-Unnamed_0
Genes (36): PARP15, ADARB1, IFNLR1, HCK, FKBP4, IGLL5, LIMK1, P2RX5, RGS1, MAFB, CST7, IGFLR1, HLA-DMB, PTGER4, GPR18, NR4A2, CTTN, CLMB, NMB, MXD4, SMIM14, HLA-DQA2, RASGRP1, TLR7, DENND1C, TNFSF9, SELL, HCST, VPREB3, SNX25, MYO7B, GLDC, RASAL1, SPIB, LPXN, KCNJ16

Column: BLOODA_ADV-2024-015185-mmc1.pdf-6-Unnamed_0
Genes (38): TTK, STIL, LIMS1, AGRN, TK1, E2F8, CKAP2, DYSF, ELFN2, KIF18B, WWTR1, PXN, CDCA5, NCAPG, DLGAP5, MDK, CENPA, KIF18A, NEURL1B, SPC25, CORO2B, CDCA3, SHCBP1, AIF1L, TPX2, PEAR1, AKAP12, GTSE1, CENPL, CENPF, ANTXR1, AURKB, ECT2, CENPE, TIMP2, PCDH12, COL5A1, RAD51AP1

Column: BLOODA_ADV-2024-015185-mmc1.pdf-6-Unnamed_1
Genes (38): CACNA2D2, UACA, FXYD6, KIF15, BRIP1, UBE2T, IQGAP3, SOX7, MYO10, GGH, BUB1B, SPAG5, ASPM, GPSM2, KIF14, NEIL3, CDH5, KIF4A, PSRC1, FANCD2, DOCK6, SACK1D, ERG, MYO7A, N4BP3, FBXO5, NRIP1, SMTN, HASPIN, TACC3, EPAS1, FOXM1, MELK, OAS3, TRIM59, AURKA, DLC1, GAS2L3

Column: BLOODA_ADV-2024-015185-mmc1.pdf-6-Unnamed_2
Genes (36): CLEC14A, SGO2, CD59, CEP55, MYO5C, LOXL1, TCF7, POU4F1, CDC42EP4, CASKIN2, CDC25C, FBXO43, GNG11, STK32B, BGN, RAB15, EFNA1, HMMR, PALM, TSPAN15, CDC42EP5, ERCC6L, HMGA2, JPH1, SPC24, ZNF467, DYRK3, FLT4, PALD1, ESCO2, CDKN3, OSBPL10, NIBAN1, SERPINB9, MUC4, ECM1

Column: BLOODA_ADV-2024-015185-mmc1.pdf-6-Unnamed_3
Genes (15): LAMB2, ARAP3, LRP11, TJP1, SH3RF3, PDE4B, VASH1, MAGI3, KIF24, LGR6, CENPI, NHERF2, C21orf58, RASIP1, TMEM150C

Column: BLOODA_ADV-2024-015185-mmc1.pdf-7-Unnamed_0
Genes (75): AGRN, NUDT14, FXYD6, GPR12, GPRC5C, PXN, RBFOX2, ARPIN, MTMR11, L1CAM, ITGAL, STIL, CKAP2, LIMS1, KIF18A, ELFN2, RAB31, ITGA3, AIF1L, NECTIN2, PEAR1, MYO7B, DYSF, TK1, RPL36, COL5A1, PLTP, ZNF467, KIF18B, CYP2S1, SCRN2, TPX2, CD36, TIMP2, SIGLEC12, ARL9, NPM3, DLX1, E2F8, WWTR1, PTGDS, AURKB, SPC25, GTSE1, NCAPG, PCDH12, MDK, SHCBP1, RNASET2, CENPE, IL3RA, EPAS1, CENPF, CDCA5, DLGAP5, ARMCX1, CENPA, NEURL1B, KCNE5, ANTXR1, RAD51AP1, RAB13, CDCA3, ECT2, CDYL2, SLCO5A1, CCDC85B, CORO2B, OAF, AKAP12, CENPL, TTK, ARAP3, LMO2, STING1

Column: BLOODA_ADV-2024-015185-mmc1.pdf-7-Unnamed_1
Genes (74): USP18, ZDHHC1, CACNA2D2, FANCD2, CYTIP, TMEM163, CDH5, PVR, CCRL2, TACC3, SPAG5, DLC1, ERG, BUB1B, MYO10, PSRC1, NRIP1, CTDSPL, FOXM1, NEIL3, RP1L1, EPAS1, FXYD6, PHETA2, RASL12, DYNLT5, ASPM, SIRPB2, KCNK5, KIF4A, MYO7A, TPM2, CREG1, MT1X, GGH, BRIP1, DHX32, HASPIN, MAN1C1, MELK, SACK1D, RPL12, OAS3, ADAMTS18, DOCK6, SMTN, MVP, KIF14, BAIAP2, PLXNA2, PACSIN1, PMP22, SOX7, STARD8, MRPS33, BLCAP, UACA, VANGL1, GAS2L3, N4BP3, FBXO5, AURKA, IQGAP3, PHLDB1, GPSM2, TRIM59, KIF15, COL6A3, LGALS3, TMEM150C, TIPE2, PCDH8, MAP3K13, UBE2T

Column: BLOODA_ADV-2024-015185-mmc1.pdf-7-Unnamed_2
Genes (69): STK32B, NPDC1, ADK, PROCR, TIFAB, CDC42EP4, CD59, GNG11, EPHB3, TCF7, RASGRP3, CACNB4, HOMER3, CRIP2, SLC27A2, IRX3, FLT4, CDC25C, CEP55, MAFB, SUOX, RFX8, ADISSP, ASGR1, CASP1, CDKN3, EFNA1, HMGA2, POU4F1, CLEC14A, ECM1, DYRK3, SGO2, PALD1, ZFP57, TSPAN15, PALM, BNIP3, ERCC6L, SV2B, PLA2G2C, HILPDA, MYL5, BGN, DPCD, MYO5C, NIBAN1, SLC22A4, SLC44A5, LOXL1, JPH1, CDKN2A, PRAM1, MUC4, SERPINB9, PRSS57, RAB15, FBXO43, PLXDC2, CDC42EP5, SPC24, ESCO2, IL17RE, ZNF467, OSBPL10, CASKIN2, HMMR, SEC11C, LYZ

Column: BLOODA_ADV-2024-015185-mmc1.pdf-7-Unnamed_3
Genes (51): EIF4EBP1, RASIP1, CD300A, MMP15, TMEM144, CENPI, MAGI3, CX3CR1, ARAP3, FAM180B, LYSMD4, TJP1, JAML, NHERF2, PDE4B, TSTD1, LMNA, SPRY4, IGFBP4, PKP1, MYO10, GGACT, NPW, ABHD14A, RNASE2, C21orf58, EPHA2, TMEM150C, LRRC61, ARHGAP22, MARVELD1, KIF24, IL15RA, TTYH2, COL15A1, LGR6, MMP2, VASH1, CD14, ZNF593, IL1RN, LRP11, LAMB2, TNFSF4, GNPDA1, CRADD, IFI44, JPH4, CD1E, SH3RF3, MYO1B

Column: BLOODA_ADV-2024-015185-mmc1.pdf-7-Unnamed_4
Genes (61): SEL1L3, ANXA1, GPR183, ARL4C, SCIMP, AK5, ERLN, RHOC, ATP8B4, NFE2L3, ABR, ADAM23, SCN3A, CD52, PDGFRB, VCAN, CD24, SAMHD1, DUSP19, ITGB7, CD72, ZNF462, TENM4, CHST2, FRY, NT5E, PECAM1, F13A1, BMF, HLA-DQA1, RHOB, LRRC34, EFEMP2, IL17RC, MSL3B, GAS2L1, RPL38, CLEC2D, RPS29, ADAM19, IKZF3, SIL1, LBH, HVCN1, PTPRG, PLVAP, IGFBP3, TCL1B, MYL4, CFAP68, EMP1, AGRN, NID1, GBP2, KLF2, NCF1, MPEG1, NIBAN3, WWC2, FGD2, PLEKHA1

Column: BLOODA_ADV-2024-015185-mmc1.pdf-7-Unnamed_5
Genes (70): SELL, TBC1D32, MAFB, RGS1, EPB41L5, APBA1, KCNJ16, SPP1, FKBP4, ADARB1, RASGRP1, MXD4, DUSP1, HLA-DMB, ZNF595, GLDC, SWAP70, FCHO1, LIMK1, VAT1L, HCST, TMEM64, ATP2A3, LILRA1, PIM1, RUBCNL, IGLL5, RASAL1, KLRC4, NMB, TLR7, FAM53B, IFNLR1, CLMB, CST7, NR4A2, CELSR2, FAM110C, VPREB3, RHOBTB2, SLC7A3, SPIB, RORB, ARHGAP44, EGLN1, EPB41L2, CTTN, SESTD1, IGFLR1, SNX25, POPDC1, KNDC1, TNFSF9, P2RX5, BEND4, HCK, PARP15, PTGER4, ROR1, LPXN, PHACTR1, GPR18, POU2AF1, EEPD1, HEXIM1, DENND1C, SMIM14, KLRC4-KLRK1, SLC35D1, HLA-DQA2

Column: BLOODA_ADV-2024-015185-mmc1.pdf-7-Unnamed_6; BLOODA_ADV-2024-015185-mmc1.pdf-8-Unnamed_0
Genes (37): CPEB3, RIMS3, NMT2, BEX4, AXIN2, TDRKH, CYFIP2, OTUD1, RASGRP1, MAP7D2, FAM177B, SBK1, CAP2, NRBP2, GUCY1A1, PRKG2, RASGEF1B, MSX1, EIF5A2, USF3, ABCA12, ZNF318, KCTD7, PTPRC, KIF13A, JAM2, MME, FOS, KLRC3, EPHA7, IRS1, LMO7, PLEKHH2, PRPF40B, B3GNT5, SH3PXD2A, TLR9
